Paper: PMC11493627
Source: Rummagene, which extracts columns of genes from supplementary tables. Genes are given as human symbols even where the study used another organism, and not in the table's order.

Column: Table1.XLSX-Sheet1-m7G_gene
Genes (40): DCP2, WDR4, CMTR1, EIF4E3, NUDT10, TRMT112, RAMAC, DCPS, RNGTT, EIF4E1B, NUDT16L1, NUDT1, GEMIN5, AGO2, CYFIP1, LSM1, EIF4E, RNMT, NSUN2, NUDT11, EIF4A1, CMTR2, EIF4G3, IFIT5, NUDT3, LARP1, NUDT4, NUDT16, NUDT4B, SNUPN, EIF3D, NCBP1, NCBP2L, NUDT5, NUDT7, METTL1, NCBP2, TGS1, NCBP3, EIF4E2
